Paper: PMC6834334
Gene lists read by software from the paper's tables and supplementary files (Rummagene). Names were converted to human gene symbols, whatever the organism studied; row order is not kept.

Column: pone.0224448.s004.xls-disease-associated_genes_by_source-gene_name
Caption: and 10, respectively. The complete list of genes is shown in Table 1 (see **S2 Table**)  List of cell-type-specific genes.This table contains: 1) the database sources of diease-associated genes; 2) the complete list of cell types and tissues (including those without disease-associated genes, discarded in this study); 3) the list of all cell-type-specific genes.(XLS)  Click here for additional data file
Genes (139): ADCYAP1R1 ADORA1 ALDH2 ALOX5 AREG ARG1 ARG2 BACH2 BCL2 BDH1 CASP8 CAT CCL11 CCL17 CCL2 CCL22 CCL24 CCR5 CD14 CD207 CDH17 CDK2 CFTR CHI3L1 CHIT1 CPN1 CRB1 CRBN CRNN CSTA CTLA4 CXCL10 CXCL14 CYP24A1 CYSLTR2 DNMT1 EDN1 EFHC1 ELF3 EMSY ETS1 FOXJ1 FOXP3 GLB1 GPR37L1 GRM4 GSDMB GSTM1 GSTP1 HERC2 HMOX1 HNMT HTATIP2 ICAM1 IFNG IKZF3 IL10 IL12B IL13 IL15RA IL18R1 IL18RAP IL1B IL1RN IL2RA IL2RB IL33 IL33R IL36R IL4 IL5 IL6 IL6R IL7R IRAK3 KIF3A KRT1 KRT19 LPP LRRC32 MLLT3 MMP10 MMP13 MMP9 MS4A2 MYB NDFIP1 NFKB2 NOS2 NPY PAH PARP1 PEX14 PFDN4 PHF11 PLA2G7 PLAU PPP2CA PPP2R3C PTEN PTGES PTGS2 PTPRN2 RAD50 RANBP6 REL RNASE3 RORA S100A8 SCGB1A1 SELE SLC11A1 SLC25A46 SMAD3 SOD1 SPINK5 SPRR1B SPRR3 STAT1 STAT6 TBX21 TBXA2R TGFB1 TGM5 TIMP3 TLR1 TNC TNFRSF1B TNFSF4 TNIP1 TNXB TRPA1 TYRP1 VAX2 VEGFA VNN1 VNN2 WAS WIPF1

Column: pone.0224448.s012.xls-Sheet1-gene
Caption: Table 5 shows the 30 top-scoring candidate genes for multimorbidity (and **S10 Table**)  Complete list of candidate genes for multimorbidity.Colors and dots are as in Tables 5 and 6 in the manuscript. Pathway associations with a grey background mean that the pathway was not associated to the corresponding cell type (see Table 4, S8 Table).(XLS)  Click here for additional data file
Genes (126): ADORA1 ADRA2A ALOX12 ANKRD1 ARG1 ATG16L1 BCHE C3 CASP8 CCL11 CCL17 CCL2 CCNA1 CD14 CD180 CD209 CD40 CD40LG CD70 CDK9 CHI3L1 CHP2 CIB2 CLEC4M CSH1 CSPG5 CTSG CXCL11 CXCL14 CXCL5 CXCL6 CYP1A1 CYP2E1 DKK1 DKK2 DKK3 DTX4 EPX ETS1 FASLG FCER1G FCGR2A FOXP3 HPCAL4 HPGD HPGDS ICAM1 IFNA8 IL11 IL11RA IL13 IL15RA IL18 IL18R1 IL18RAP IL1B IL1RN IL20RA IL22 IL22RA1 IL23A IL2RA IL2RB IL33 IL33R IL4 IL5 IL5RA IL6R IL9 IRAK3 KCNIP2 KIF3A KSR1 LBP LILRB1 LILRB5 MID1 MLH3 MMP13 MMP9 MPO MSH3 MTMR8 NABP1 NCAN NFKB2 NLRP3 NOD1 NOS2 OCM2 OSM PIK3C2G PLA2G5 PLA2G7 PLAU PML PMS1 PRLR PTGS2 RAD50 RIPK1 RNASE2 RNASE3 RNF216 RPRD1A S100A12 SMAD3 SPINK5 SPINT1 SPP1 ST14 STAT4 TBX21 TDP1 TLR1 TLR2 TLR6 TLR8 TNFRSF10D TNFRSF1B TRAF2 TRIM2 VCAN VNN1 ZBP1
